Paper: PMC11561177
Gene lists read by software from the paper's tables and supplementary files (Rummagene). Names were converted to human gene symbols, whatever the organism studied; row order is not kept.

Column: IJBM2024-2167066.nxml-Table_1-Groups
Genes (6): CLIC1, PRB3, C6orf47, BAG6, GPANK1, MSH5
